Gene lists read by software from the paper's tables and supplementary files (Rummagene). Names were converted to human gene symbols, whatever the organism studied; row order is not kept.

Genes (1400): A2M, A2ML1, ABCD3, ABCE1, ABCF1, ABI1, ACAA2, ACADVL, ACAT1, ACLY, ACO2, ACOT13, ACOX1, ACP3, ACP7, ACTN1, ACTN4, ACTR1A, ACTR2, ACTR3, ADAR, ADCY3, ADD1, ADD2, AFDN, AGO1, AGO2, AHCY, AHNAK, AHNAK2, AK2, AKR1A1, AKR1B1, AKR1B10, ALAD, ALB, ALDH16A1, ALDH1A1, ALDH1A3, ALDH2, ALDH3A2, ALDH4A1, ALDH7A1, ALDH9A1, ALDOA, ALDOB, ALDOC, ALOX12B, ALOX5, ALOX5AP, ALOXE3, ALPL, ALYREF, AMPD3, ANK1, ANKHD1, ANP32A, ANXA1, ANXA11, ANXA13, ANXA2, ANXA3, ANXA4, ANXA5, ANXA6, ANXA7, ANXA8L1, ANXA9, AP1B1, AP2A1, AP2B1, AP3D1, APEH, APEX1, APMAP, APOA1, APOA2, APOD, APOH, APRT, ARCN1, ARF4, ARF5, ARG1, ARHGDIA, ARHGDIB, ARL1, ARL8B, ARPC1B, ARPC2, ARPC3, ARPC4, ARPC5, ARPC5L, ASAH1, ASB6, ASL, ASPRV1, ASS1, ATIC, ATP12A, ATP13A1, ATP1B1, ATP2A2, ATP2A3, ATP5F1A, ATP5F1B, ATP5F1D, ATP5IF1, ATP5ME, ATP5PB, ATP5PD, ATP5PO, ATP6V0D1, ATP6V1A, ATP6V1B2, ATP6V1E1, ATP6V1G1, ATP6V1H, ATXN2, ATXN2L, AZGP1, AZU1, B2M, BAG2, BAG3, BAIAP2, BASP1, BCAP31, BCAR1, BCAR3, BCLAF1, BICD2, BLMH, BLVRA, BLVRB, BPI, BRD3, BSG, BTF3, BTRC, BUB3, BYSL, BZW1, C19orf33, C1QB, C1QBP, C1QC, C1orf116, C3, C4A, C5, C6orf132, C8A, CA1, CA2, CALML3, CALML5, CALR, CALU, CAMP, CAND1, CANX, CAP1, CAPG, CAPN1, CAPNS1, CAPNS2, CAPRIN1, CAPZA1, CAPZA2, CAPZB, CARHSP1, CARS1, CASC3, CASP14, CAT, CBR1, CBR3, CCAR1, CCAR2, CCDC9, CCT2, CCT3, CCT4, CCT5, CCT6A, CCT7, CCT8, CD109, CD2BP2, CD47, CD55, CD59, CDC25A, CDC42, CDC42BPA, CDKN2AIP, CDSN, CEP131, CEP20, CEP55, CETN2, CFB, CFL1, CFTR, CHCHD3, CHI3L2, CHLSN, CHMP1B, CHMP2A, CHMP2B, CHMP4B, CHP1, CKAP4, CKAP5, CKB, CKMT1A, CLEC3B, CLIC1, CLIC3, CLINT1, CLIP1, CLK2, CLN8, CLTA, CLTB, CLTC, CLU, CMAS, CNBP, CNDP2, CNN2, CNOT1, CNOT12, CNP, CNTN1, COL1A1, COL1A2, COL4A2, COLGALT1, COPA, COPB1, COPB2, COPS4, COQ8A, CORO1A, CORO1C, COTL1, COX4I1, COX5A, COX5B, COX6C, CP, CPA4, CPNE3, CPS1, CPSF6, CPSF7, CPVL, CRABP2, CRACR2B, CRNN, CROCC, CRYAB, CRYBG1, CRYBG2, CS, CSDE1, CSE1L, CSNK1A1, CSPP1, CST3, CST4, CST6, CSTA, CSTB, CSTF2, CTNNA1, CTNNB1, CTNNBIP1, CTNND1, CTSA, CTSB, CTSD, CTSG, CTSH, CTSV, CTTN, CUL1, CUL3, CYB5R2, CYCS, CYFIP1, CYP4F22, CYRIB, DARS1, DAZAP1, DBI, DBNL, DCD, DCTN2, DCTN3, DCXR, DDAH2, DDB1, DDOST, DDX1, DDX17, DDX21, DDX3X, DDX41, DDX46, DDX5, DDX6, DECR1, DHCR7, DHRS9, DHX15, DHX29, DHX30, DHX36, DHX9, DLD, DLG1, DLST, DMBT1, DMTN, DNAJA1, DNAJA3, DNAJB1, DNAJB11, DNAJB12, DNAJB6, DNAJC2, DNM2, DOCK7, DPP7, DRG1, DSC1, DSC2, DSC3, DSG1, DSG2, DSG3, DSP, DSTN, DYNC1H1, DYNC1I2, DYNC1LI1, DYNC1LI2, DYNLL1, DYSF, ECH1, ECM1, EDC3, EDC4, EDF1, EEA1, EEF1A1, EEF1B2, EEF1D, EEF1G, EEF2, EFHD2, EFTUD2, EHD1, EHD4, EIF2A, EIF2S1, EIF2S2, EIF2S3, EIF3A, EIF3B, EIF3D, EIF3E, EIF3F, EIF3G, EIF3H, EIF3I, EIF3J, EIF3K, EIF3L, EIF3M, EIF4A1, EIF4A2, EIF4A3, EIF4B, EIF4E, EIF4E2, EIF4G1, EIF4G2, EIF4G3, EIF4H, EIF5A, EIF5B, EIF6, ELANE, ELAVL1, ELAVL2, ELOC, ELOVL1, EMD, EML4, ENAH, ENDOD1, ENDOU, ENO1, ENO3, EPB41, EPB41L2, EPB41L3, EPB42, EPN3, EPPK1, EPRS1, EPS8L1, EPS8L2, ERCC5, ERLIN1, ERO1A, ERP29, ERP44, ETF1, ETFB, EVPL, EWSR1, EXOC1, EXOC2, EXOC3, EXOC4, EXOC5, EXOC7, EZR, FABP1, FABP5, FAM120A, FARSA, FARSB, FASN, FAU, FBL, FBXW11, FCGBP, FCHSD1, FDPS, FEN1, FERMT3, FGA, FGB, FGD6, FGG, FH, FHL1, FKBP1A, FLII, FLNA, FLNB, FLOT1, FLOT2, FMR1, FSCN1, FUBP1, FUBP3, FUCA1, FUS, FXR1, FXR2, G3BP1, G3BP2, G6PD, GAA, GANAB, GAPDH, GAR1, GARRE1, GARS1, GBA1, GBP1, GCA, GDA, GDI1, GDI2, GDPD3, GEMIN4, GEMIN5, GFUS, GGCT, GGH, GIGYF2, GIPC1, GLDC, GLG1, GLO1, GLRX, GLRX3, GLTP, GLUL, GM2A, GMPS, GNAI1, GNAI2, GNAI3, GNAS, GNB1, GNB2, GNB4, GNG12, GNL1, GOLGA3, GOLGA4, GOT1, GOT2, GPI, GPLD1, GPNMB, GPT, GRSF1, GSDMA, GSN, GSPT1, GSS, GSTO1, GSTP1, GTF2I, H1-0, H1-1, H1-10, H1-2, H1-3, H1-4, H1-5, H2BC11, H2BC14, H2BC15, H2BC26, H2BC5, H3-3A, H3-7, H4C1, HACD3, HADH, HADHA, HADHB, HAL, HARS1, HAS1, HBA1, HBB, HBD, HBG2, HDGF, HDLBP, HEBP2, HECTD1, HEPHL1, HEXB, HIP1R, HK1, HK2, HK3, HLA-A, HLA-B, HMGA1, HMGB1, HMGB2, HMGB3, HMGCS1, HMGN2, HMOX1, HNRNPA0, HNRNPA1, HNRNPA2B1, HNRNPA3, HNRNPAB, HNRNPC, HNRNPD, HNRNPDL, HNRNPF, HNRNPH1, HNRNPH2, HNRNPH3, HNRNPK, HNRNPL, HNRNPM, HNRNPR, HNRNPU, HNRNPUL1, HNRNPUL2, HP, HPRT1, HPX, HSD17B4, HSP90AA1, HSP90AB1, HSP90B1, HSPA2, HSPA4, HSPA4L, HSPA5, HSPA6, HSPA8, HSPA9, HSPB1, HSPD1, HSPE1, HSPG2, HSPH1, HUWE1, HYDIN, HYOU1, HYPK, IAH1, IARS1, IDE, IDH1, IDH3A, IER5, IGF2BP1, IGF2BP2, IGF2BP3, IL1RN, IL36G, IL36RN, IL37, ILF2, ILF3, IMMT, IMPA1, IMPA2, IMPDH2, INA, IPO7, IQGAP1, ISOC1, IST1, ITGAM, ITGB2, ITIH1, ITIH2, ITPKC, ITSN2, IVL, JCHAIN, JUP, KCTD12, KERA, KHDRBS1, KHSRP, KIF2C, KIF5B, KLK10, KLK13, KLK3, KLK6, KLK7, KPLCE, KPNB1, KPRP, KRAS, KRT1, KRT10, KRT18, KRT72, KRT73, KRT78, KRT80, KTN1, LACRT, LAD1, LAMP1, LAMP2, LAMTOR1, LAP3, LARP1, LARP4, LARP4B, LARS1, LCN1, LCN2, LCP1, LDHA, LDHB, LGALS1, LGALS3, LGALS3BP, LGALS7, LGALS8, LIMA1, LIN28B, LIN7C, LMAN1, LMNA, LMNB1, LMNB2, LMO7, LNPEP, LORICRIN, LRCH3, LRG1, LRP10, LRPPRC, LRRC39, LRRC47, LRRC59, LRRFIP2, LSG1, LSM12, LSM6, LSM8, LTA4H, LTF, LTN1, LTV1, LUC7L2, LY6D, LYN, LYPD2, LYPD3, LYPLA1, LYZ, MACF1, MACO1, MACROH2A1, MAL2, MAP2, MAP3K20, MAP4, MAP7D1, MAPK1, MAPK13, MAPRE1, MARCKS, MARCKSL1, MAT2B, MATR3, MCM3, MCM5, MCM7, MDH1, MDH2, ME1, MFGE8, MGST2, MIB1, MIF, MMP8, MMP9, MNDA, MOV10, MPO, MPRIP, MPST, MSH2, MSI1, MSI2, MSLN, MSN, MT-CO2, MTDH, MTHFD1, MUC16, MUC5AC, MUC5B, MUCL1, MVP, MYG1, MYH10, MYH14, MYH9, MYL6, MYL6B, MYO1B, MYO1C, MYO1D, MYO1E, MYO5A, MYO6, NAA50, NACA, NAE1, NAGK, NAMPT, NANS, NAP1L1, NAPA, NAPRT, NARS1, NAXE, NCBP1, NCBP2, NCCRP1, NDRG1, NDRG2, NDUFS2, NEDD8, NEFL, NEFM, NEU2, NHERF1, NIBAN2, NIT2, NLRX1, NME1, NME2, NMT1, NOLC1, NOMO1, NONO, NOP56, NPEPPS, NPM1, NPTN, NSFL1C, NSUN2, NT5C3A, NUCB1, NUCKS1, NUCLEOLIN, NUDC, NUDT21, NUDT5, NUFIP2, OFD1, OLA1, OLFM4, OTUD4, OXSR1, P4HB, PA2G4, PABPC1, PABPC4, PABPN1, PAFAH1B1, PAICS, PAIP1, PARK7, PARP1, PAWR, PCBP1, PCBP2, PCM1, PCMT1, PCNA, PCNT, PCYOX1, PDCD10, PDCD4, PDCD6IP, PDIA3, PDIA4, PDIA6, PDLIM2, PDLIM5, PDZK1IP1, PEBP1, PEG10, PEX14, PFDN1, PFKFB3, PFKP, PFN1, PGAM1, PGAM5, PGD, PGK1, PGM2, PGRMC1, PHB1, PHB2, PHF8, PHGDH, PI3, PIBF1, PIGR, PIKFYVE, PIP, PITHD1, PITPNB, PKM, PKP1, PKP3, PLA2G4B, PLA2G4D, PLA2G4E, PLBD1, PLCD1, PLD3, PLEC, PLG, PLIN3, PLOD1, PLOD3, PLP2, PLS3, PLTP, PML, PNP, POF1B, PPA1, PPA2, PPIA, PPIB, PPIL1, PPL, PPM1G, PPP1CB, PPP1R12A, PPP1R13L, PPP2R1A, PRC1, PRDX1, PRDX2, PRDX3, PRDX5, PRDX6, PREP, PRKAR2A, PRKCSH, PRKDC, PRKRA, PRMT1, PRMT5, PRPF19, PRPF8, PRPH, PRR4, PRRC2A, PRRC2B, PRRC2C, PRSS22, PRSS3, PRSS8, PSAT1, PSMA1, PSMA2, PSMA3, PSMA4, PSMA5, PSMA6, PSMA7, PSMB1, PSMB2, PSMB4, PSMB5, PSMB6, PSMB7, PSMB8, PSMB9, PSMC1, PSMC2, PSMC3, PSMC4, PSMC5, PSMC6, PSMD1, PSMD11, PSMD12, PSMD13, PSMD14, PSMD2, PSMD3, PSMD6, PSMD7, PSME1, PSME2, PSME3, PSPC1, PTBP1, PTBP3, PTGES, PTPN13, PUF60, PUM1, PURA, PURB, PYCR2, PYGL, PYM1, QKI, QSOX1, RAB10, RAB11B, RAB14, RAB15, RAB18, RAB1A, RAB1B, RAB25, RAB2A, RAB35, RAB5A, RAB5B, RAB5C, RAB6A, RAB7A, RAB8A, RAC1, RACK1, RAD23B, RAD50, RAI14, RALA, RALY, RAN, RAP2B, RARRES1, RARS1, RAVER1, RBBP4, RBFOX1, RBM10, RBM14, RBM3, RBM39, RBM8A, RBMS1, RBMX, RCC2, RDH12, REXO2, RHAG, RHOG, RIOK1, RNASE7, RNH1, RO60, RPA1, RPA2, RPL10, RPL10A, RPL11, RPL12, RPL13, RPL13A, RPL14, RPL15, RPL17, RPL18, RPL18A, RPL19, RPL22, RPL23, RPL23A, RPL24, RPL26, RPL27, RPL27A, RPL28, RPL29, RPL3, RPL30, RPL31, RPL32, RPL34, RPL35, RPL35A, RPL36, RPL37, RPL37A, RPL38, RPL4, RPL5, RPL6, RPL7, RPL7A, RPL8, RPL9, RPLP0, RPLP2, RPN1, RPN2, RPS10, RPS11, RPS12, RPS13, RPS14, RPS15, RPS15A, RPS16, RPS17, RPS18, RPS19, RPS2, RPS20, RPS21, RPS23, RPS24, RPS25, RPS26, RPS27, RPS27A, RPS28, RPS29, RPS3, RPS3A, RPS4X, RPS5, RPS6, RPS7, RPS8, RPS9, RRAD, RRAS2, RRBP1, RRM1, RSL1D1, RTCB, RTN4, RTRAF, RUVBL1, RUVBL2, S100A11, S100A12, S100A14, S100A16, S100A2, S100A4, S100A6, S100A7, S100A8, S100A9, S100P, SACK1B, SACK1G, SACK1H, SAFB, SAP18, SARS1, SBSN, SCARB2, SCEL, SCFD1, SCGB1D1, SCGB1D2, SCGB2A1, SCGB2A2, SCPEP1, SCRIB, SDC2, SDR9C7, SEC11A, SEC24C, SEC61A1, SEC61B, SELENBP1, SEMG1, SEMG2, SEPTIN2, SEPTIN7, SEPTIN8, SEPTIN9, SERBP1, SERPINA1, SERPINA12, SERPINA3, SERPINB1, SERPINB12, SERPINB13, SERPINB2, SERPINB3, SERPINB4, SERPINB5, SERPINB7, SERPINB8, SET, SF1, SF3A1, SF3A2, SF3A3, SF3B1, SF3B2, SF3B3, SF3B4, SF3B6, SFN, SFPQ, SH3BGRL, SH3BGRL3, SH3GL1, SKP1, SLAIN2, SLC16A1, SLC25A3, SLC25A5, SLC25A6, SLC2A1, SLC4A1, SLURP2, SMC1A, SMNDC1, SMPD3, SMPDL3B, SNAP23, SND1, SNRNP200, SNRNP70, SNRPA, SNRPA1, SNRPB2, SNRPD1, SNRPD2, SNRPD3, SNRPE, SNU13, SNX9, SOD1, SOD2, SPCS3, SPECC1L, SPINK5, SPOP, SPRR1B, SPRR3, SPRR4, SPTA1, SPTAN1, SPTB, SPTBN1, SPTBN2, SQOR, SRI, SRM, SRP14, SRPRB, SRRM1, SRRM2, SRSF1, SRSF10, SRSF2, SRSF3, SRSF4, SRSF6, SRSF7, SRSF9, SSB, SSBP1, SSR4, ST13, STAT3, STAU1, STIM1, STIP1, STK26, STMN1, STN1, STOM, STRAP, STRN, STS, STX1B, SUB1, SULT2B1, SUMF2, SYNCRIP, SYNGR2, SYTL1, SYTL4, TAF15, TAGLN2, TALDO1, TAOK1, TAOK2, TAP2, TAPBP, TARDBP, TBC1D24, TBCA, TCN1, TCOF1, TCP1, TDRD3, TEX264, TF, TFG, TFRC, TGM1, TGM3, TGM5, THRAP3, TIMM10, TIMP1, TJP1, TJP2, TKT, TLE3, TLN1, TMED10, TMEM109, TMEM167A, TMEM43, TMEM45B, TMOD3, TMPO, TMX1, TNRC6A, TOLLIP, TOM1, TOP1, TP53, TPD52L2, TPI1, TPM1, TPM3, TPM4, TPP1, TPR, TPT1, TRA2B, TRAM1, TRAP1, TRAPPC3, TREX2, TRIM25, TRIM28, TRIM29, TSLIG3A, TSLIG3B, TSN, TSPO, TST, TTC1, TTN, TUBA1B, TUBA4A, TUBB, TUBB4B, TUBB6, TUFM, TXLNA, TXLNG, TXN, TXNDC17, TXNL1, TYMP, U2AF1, U2AF2, U2SURP, UACA, UBA1, UBA2, UBAP2, UBAP2L, UBE2N, UBTF, UFD1, UFL1, UGCG, UGP2, ULBP2, UMPS, UPF1, UPF3B, UPP1, UQCRC1, USP10, USP5, USP7, VAPA, VARS1, VAT1, VCL, VCP, VDAC1, VDAC2, VIM, VNN2, VPS29, VPS35, VTA1, WARS1, WASF2, WDR1, WDR77, XRCC5, XRCC6, XRN2, YBX1, YBX3, YES1, YOD1, YTHDF1, YTHDF2, YWHAB, YWHAE, YWHAG, YWHAH, YWHAQ, YWHAZ, ZC3H11A, ZC3H15, ZC3H7A, ZC3HAV1, ZCCHC3, ZG16B, ZNF185, ZNF207, ZNF598, ZRANB2, ZYX
Column: 44319_2026_852_MOESM2_ESM.xlsx-Interactome-Genes

Genes (948): AAGAB, AAK1, ABCF1, ABI1, ABI2, ACIN1, ACLY, ACTB, ACTL6A, ADAR, ADCY8, ADD1, ADD2, ADD3, ADGRG4, AEBP2, AHCTF1, AHNAK, AKAP13, AKAP17A, ANAPC4, ANK1, ANKRD27, ANKS1A, ANXA2, APBB1IP, API5, APLP2, APOBR, ARFGAP2, ARFGEF2, ARGLU1, ARHGAP15, ARHGAP17, ARHGAP4, ARHGAP45, ARHGEF18, ARHGEF6, ARID1A, ARID1B, ARID3A, ARK2N, ARL6IP4, ARPP19, ARRB1, ARSL, ASAP1, ATAD2, ATAD5, ATF2, ATF7, ATF7IP, ATG4B, ATN1, ATP6V1B2, ATRIP, ATRX, ATXN2, ATXN2L, ATXN3, BACC1, BAG4, BAG6, BAIAP2, BANF1, BAZ1A, BAZ1B, BBS1, BCKDK, BCLAF1, BCOR, BDNF, BICD2, BIN2, BNIP2, BOD1L1, BRAP, BRD2, BTG2, BUD13, BYSL, C10orf71, C1orf52, C9orf40, C9orf78, CAD, CAMSAP1, CANX, CAP1, CARHSP1, CASC3, CAST, CBFB, CBL, CBX3, CCAR2, CCDC137, CCDC43, CCDC71L, CCDC86, CCDC88B, CCDC9, CCNK, CCNL1, CCNL2, CCT2, CD2BP2, CD33, CD44, CD84, CDC37, CDC42EP3, CDK1, CDK11B, CDK12, CDKN2AIP, CDV3, CDYL, CELSR2, CENPC, CENPF, CENPU, CEP131, CEP170, CEP43, CETN2, CFAP47, CFL1, CHAF1A, CHAF1B, CHAMP1, CHD4, CHMP2B, CIC, CIZ1, CLASP1, CLASP2, CLCN7, CLINT1, CLMB, CLNS1A, CNOT12, COIL, COL13A1, COPB2, COQ10B, CPD, CPSF2, CRACR2A, CRKL, CSNK2B, CTDP1, CTDSPL2, CTR9, CWC22, CWF19L2, D2HGDH, DAP, DBI, DBNL, DCAF1, DCLK3, DCLRE1C, DCP1A, DDA1, DDB2, DDX10, DDX21, DDX23, DDX46, DDX51, DEF6, DEK, DENND1A, DENND4A, DENR, DGCR8, DHX16, DIDO1, DIP2B, DKC1, DNAH8, DNAJC1, DNAJC2, DNAJC5, DNM1L, DNMT1, DNPH1, DOCK2, DOCK5, DOCK8, DOK2, DOK3, DOT1L, DPM1, DPYSL2, DRC2, DSN1, DTX3L, DUT, DYNC1H1, DYNC1I2, DYNC1LI1, DYRK1A, EAPP, EBAG9, ECPAS, EDC3, EDC4, EDEM1, EEF1A1, EEF1AKMT1, EEF1B2, EEF1D, EFTUD2, EHBP1, EIF2A, EIF2S2, EIF3B, EIF3C, EIF3G, EIF3J, EIF4A3, EIF4B, EIF4EBP1, EIF4G1, EIF5B, ELF1, ELOA, ENO1, ENSA, EPB41L2, EPB41L3, EPHA1, EPS15, EPS15L1, ERBIN, ERCC5, ESF1, ESYT1, ESYT2, ETV6, EVI2B, EVL, EXOSC9, F11R, FAM117B, FAM174C, FAM76B, FBXO28, FGD3, FHL2, FKBP15, FKBP5, FLCN, FLI1, FLNA, FMN2, FMNL1, FNBP1, FNBP4, FOSL2, FOXK1, FTHL17, FYB1, G3BP1, G3BP2, GAPDH, GAS7, GBA1, GBF1, GCN1, GIGYF2, GIT2, GKAP1, GMIP, GMPR, GOLGA4, GOLGA5, GOLM2, GPATCH1, GPATCH8, GPSM3, GRAMD1A, GRK2, GRM4, GSK3A, GSK3B, GSPT1, GTF2I, GTF3C3, GYPA, H1-10, H1-2, H1-3, H1-4, H1-5, HCFC1, HCLS1, HDAC1, HDAC2, HDGF, HDGFL2, HDLBP, HELQ, HES1, HIRIP3, HMGA1, HMGCR, HMGCS1, HMGN1, HMGXB4, HNRNPA1, HNRNPA3, HNRNPC, HNRNPD, HNRNPH1, HNRNPK, HNRNPL, HNRNPU, HNRNPUL1, HNRNPUL2, HP1BP3, HSD11B1L, HSF1, HSP90AA1, HSP90AB1, HSPB1, HSPH1, HTATSF1, HUWE1, IBTK, IGF2R, IGHMBP2, IL17RA, IL1RAP, ILF3, ILKAP, IMPDH2, INPP1, INPP5D, INPPL1, INTS12, INTS13, IQGAP1, IRAG2, IRF2BP2, ISCU, ITGA4, IWS1, JMJD1C, JPT1, JUN, JUND, KAT7, KDM1A, KDM1B, KHDRBS1, KHSRP, KIAA0930, KIAA1143, KIF18B, KIFC1, KLC1, KLF2, KMO, KPNA3, KRI1, KRR1, LAIR1, LAPTM5, LARP1, LARP4, LARP4B, LARP7, LASP1, LAT2, LBR, LCMT2, LCP1, LEMD2, LENG1, LEO1, LIG1, LIG3, LILRB4, LIMA1, LIMCH1, LIN52, LMNA, LMNB1, LMO7, LRCH4, LRRFIP1, LRRFIP2, LRWD1, LSM14A, LUZP1, LYN, MACROH2A1, MAP1S, MAP2K2, MAP3K20, MAP3K7, MAP4, MAP4K4, MAP7D1, MAPK1, MAPK14, MAPK1IP1L, MAPRE2, MARCHF1, MARCKSL1, MATR3, MBD1, MBD4, MBP, MCM2, MCM3, MCM3AP, MCM6, MCRS1, MDC1, MECP2, MED1, MED19, MEF2D, MEPCE, MFAP1, MFHAS1, MFSD12, MIA3, MICAL1, MIDEAS, MKI67, MLLT1, MPHOSPH10, MPHOSPH8, MPZL1, MRE11, MTA1, MTDH, MTFR1L, MYB, MYBBP1A, MYCBP2, MYH9, MYL12B, MYO18A, MYO1F, MYO9B, MYSM1, MZT2B, N4BP1, NACA, NADK, NAP1L4, NASP, NAV1, NAV2, NBN, NCAPD3, NCAPG, NCBP1, NCBP3, NCOA2, NCOA3, NCOA5, NCOR1, NDRG1, NDRG2, NDRG3, NDUFV3, NECAP2, NEDD4L, NEFH, NEIL3, NELFA, NELFB, NELFE, NEMF, NHERF1, NHSL2, NIBAN1, NIFK, NIPBL, NMT1, NOC2L, NOL12, NOL7, NOLC1, NOP14, NOP2, NOP56, NOP58, NPM1, NR1H3, NRBF2, NRBP1, NRDC, NSFL1C, NTNG2, NUCB2, NUCKS1, NUCLEOLIN, NUFIP1, NUFIP2, NUMA1, NUP153, NUP155, NUP210, NUP214, NUP50, NUP93, NUP98, NYAP2, OCIAD1, OGFR, ORC1, OSBP, OSTF1, OXSR1, PA2G4, PABIR1, PABIR2, PAG1, PAK1, PAK2, PALLD, PALM2AKAP2, PARG, PARN, PAXBP1, PAXX, PBRM1, PCBP1, PCBP2, PCF11, PCM1, PCNP, PDCD11, PDCD4, PDCD5, PDHA1, PDPK1, PDS5A, PDS5B, PDXDC1, PEA15, PECAM1, PFKFB3, PGRMC1, PGRMC2, PHAX, PHF2, PHF3, PHF6, PHF8, PHKA2, PHRF1, PIK3R1, PIMREG, PITPNB, PKN1, PLD1, PLEC, PLEK, PLEKHA2, PLEKHO2, PLIN3, PML, PNN, POGZ, POLA1, POLD3, POLR1F, POLR1G, POLR2A, POLR3E, PPA2, PPAN, PPHLN1, PPIG, PPIL4, PPP1R10, PPP1R12A, PPP1R12B, PPP1R18, PPP1R2, PPP1R3G, PPP4R2, PPP4R3A, PPP6R3, PRKAR1A, PRKAR2A, PRKCB, PRKCD, PRKRA, PROX2, PRP4K, PRPSAP2, PRR12, PRRC2A, PRRC2B, PRRC2C, PSD4, PSIP1, PSMA3, PSMA4, PSMD11, PSMD2, PSME3, PTK2B, PTMA, PTPN11, PTPN12, PTPN2, PTPN6, PTPN7, PTPRC, PTPRG, PTTG1IP, PUM1, PUM2, PWP1, RAB11FIP1, RAB3GAP1, RAB44, RAB8A, RABEP1, RALY, RANBP2, RANGAP1, RAPGEF6, RASAL3, RAVER1, RB1, RBBP5, RBBP6, RBL1, RBM10, RBM14, RBM15, RBM17, RBM25, RBM26, RBM34, RBM39, RBM5, RBM6, RBM7, RBM8A, RBMX, RBMXL1, RCC1, RCSD1, REEP3, REPS1, RERE, REXO4, RFC1, RFX5, RGS14, RIC8A, RIF1, RIOK1, RNF113A, RNF169, RNF20, RNF31, RNPC3, RNPEP, RNPS1, ROBO2, RPL14, RPLP0, RPLP1, RPN2, RPRD1B, RPRD2, RPS17, RPS2, RPS27, RPS3, RPS3A, RPS6, RPS6KA1, RPS6KA4, RPTOR, RREB1, RRM2, RRP15, RRP36, RSBN1L, RSF1, RSL1D1, RSRC2, RTN4, RUNX1, SAFB, SAFB2, SAMD1, SAMHD1, SAMSN1, SASH1, SASH3, SATB1, SCAF11, SCAF8, SCAMP2, SCLY, SCML2, SCP2, SCRIB, SEC31A, SEC61B, SENP6, SEPTIN2, SEPTIN9, SERBP1, SET, SETD2, SETX, SF1, SF3A1, SF3B1, SF3B2, SH2D3C, SH3KBP1, SHC1, SIRPA, SKA3, SLBP, SLC16A1, SLC1A5, SLC27A5, SLC35H1, SLC4A1AP, SLC7A6OS, SLC9A1, SLCO1C1, SLTM, SLU7, SMARCA4, SMARCA5, SMARCC1, SMARCC2, SMG7, SMN1, SNIP1, SNRK, SNRNP70, SNUPN, SNW1, SON, SORT1, SP1, SP110, SPAG7, SPAG9, SPATA3, SPECC1L, SPN, SPTBN1, SQSTM1, SRC, SRFBP1, SRPK1, SRRM1, SRRM2, SRRT, SRSF1, SRSF11, SRSF2, SRSF3, SRSF4, SRSF6, SRSF9, SSB, SSR1, SSRP1, ST13, ST6GALNAC4, STAG1, STAT5A, STEAP3, STIM1, STK10, STK11IP, STK24, STK26, STK39, STMN1, STRIP2, STRN, STRN3, STUB1, STX7, SUB1, SUGP1, SUMO1, SUPT6H, SYMPK, SYNE2, SYNJ1, SYNRG, SZRD1, TACC1, TAF12, TAF3, TAGLN2, TASOR, TBC1D10B, TBC1D5, TCEA1, TCOF1, TDRD15, TERF2, TERF2IP, TFAP4, TFDP1, TFEB, TFIP11, TFPT, TGOLN2, THOC2, THRAP3, THUMPD1, TICRR, TJAP1, TLE3, TLE4, TLN1, TMC3, TMEM131, TMEM131L, TMEM214, TMEM87A, TMF1, TMPO, TMSB4X, TMX1, TNS3, TOE1, TOM1, TOMM22, TOMM70, TOP2A, TOP2B, TOR1AIP1, TP53BP1, TP53I11, TPD52, TPD52L2, TPI1, TPR, TPX2, TRA2A, TRA2B, TRAF2, TRAFD1, TRARG1, TRIM28, TRIP12, TSC2, TSLIG2, TTF1, TTLL12, TUBA1B, TXLNA, U2AF2, U2SURP, UBA1, UBAP2L, UBE2J1, UBL7, UBR5, UBTF, UFD1, UGT1A5, UHRF2, UNC45A, UNG, UPF3B, URI1, USO1, USP10, USP24, USP8, UTP14A, UTP3, VAMP8, VCPIP1, VIM, VPS13C, VRK3, VSIR, VTA1, WAC, WAPL, WAS, WASHC2C, WBP11, WDR4, WDR44, WDR55, WDR70, WIPF1, WIZ, WNK1, WRNIP1, XRCC1, XRCC4, YBX1, YJU2, YTHDC1, YWHAZ, YY1, ZBTB7A, ZC3H11A, ZC3H13, ZC3H14, ZC3H18, ZC3H4, ZC3HAV1, ZC3HC1, ZCCHC8, ZDHHC5, ZFC3H1, ZFP36L2, ZFP91, ZMYM4, ZMYND8, ZNF106, ZNF148, ZNF185, ZNF280D, ZNF318, ZNF326, ZNF439, ZNF592, ZNF609, ZNF800, ZNF804B, ZNF830, ZNHIT3, ZRANB2, ZYX
Column: 44319_2026_852_MOESM3_ESM.xlsx-Phosphoproteome-Genes

Paper: PMC13503811
